Source: Rummagene, which extracts columns of genes from supplementary tables. Genes are given as human symbols even where the study used another organism, and not in the table's order.

Genes (9): F7, AKT1, NOS3, PLAU, MAPK10, F10, MAPK14, F2, PPARG
Column: 13020_2022_Article_657.nxml--Name
Caption: Figure, compounds (paeonol, paeoniflorin, quercetin, oxypaeoniflorin, gallic acid, methyl paraben, benzoic acid and 3, 8-Dihydroxy-**2**)  The topological parameters of components and key targetsOxypaeoniflorinPaeoniflorinF7MAPK14Gallic acidMAPK10F2NOS3AKT1Methyl parabenPLAU3,8-Dihydroxy-2-methylchromoneF10PPARGQuercetinPaeonol

Genes (6): MAPK10, F7, MAPK14, F10, AKT1, F2
Column: 13020_2022_657_MOESM1_ESM.docx-0-Primer
Caption: and coagulation dysfunction. HUVECs were maintained in ECM complete growth medium (ECM, 5% FBS, **1**)  Additional file 1: Table S1. The primers used in RT-qPCR . Table S2. Calibration curves, linear range of nine compounds. Table S3. Intra-day and inter-day accuracy and precision of nine compounds in rat serum. Table S4. Stability of nine compounds in rat serum (mean ± SD，n=5). Table S5. Extraction recovery and Matrix effect of nine compounds in rat serum (mean ± SD，n=5). Table S6. The molecular docking information results. Table S7. Binding sites of the compounds and the interaction. Figure S1. Inhibitory effect of 4 compounds on HUVEC(MTT)

Paper: PMC9476706
